Gene lists read by software from the paper's tables and supplementary files (Rummagene). Names were converted to human gene symbols, whatever the organism studied; row order is not kept.

Genes (645): ABCA3, ABCC4, ABCD3, ABHD17C, ABHD18, ABTB3, ACSL3, ACVR2B, ADAMTS17, ADCY1, ADCY3, ADD2, AFF4, AGAP3, AGPAT3, AGTR1, AHCTF1, AK2, ALDH1A2, ANAPC1, ANKRA2, ANKRD12, ANKRD16, ANKRD28, APC, APOBEC3B, AQP3, ARAF, ARF6, ARHGEF39, ARL14, ARL4D, ARL5B, ARMCX3, ARRDC3, ASAP2, ASCC2, ASPM, ASPNAT, ATE1, ATG10, ATG101, ATG2B, ATL2, ATP6V0A2, ATP6V1D, ATP8B3, ATXN1, AUTS2, B3GALT6, BACE2, BAG3, BAX, BCOR, BEX2, BIRC5, BIRC6, BLZF1, BPHL, BRD3, BRD7, BRD8, BUD31, C18orf54, C3orf38, C6orf89, CA2, CAB39, CAB39L, CACNG6, CADM1, CALM3, CAMSAP1, CAPRIN1, CARD6, CARD8, CCDC186, CCDC85C, CCDC88C, CCNB1, CCND1, CCNL2, CCNT2, CCR6, CD109, CDC14B, CDC25C, CDC50A, CDCA2, CDCA3, CDCA8, CDK1, CDKN1A, CDKN3, CENPI, CENPL, CEP57L1, CGGBP1, CHD2, CHD7, CHDH, CHLSN, CHMP1B, CLCN5, CLP1, CLU, CMTM4, CMTM7, CNDP2, CNOT3, COBL, COL13A1, COL1A1, COMMD5, CPEB4, CREBRF, CREM, CRIM1, CRIPT, CRYGS, CSNK1A1, CSTF3, CTBP1, CTNNAL1, CTTNBP2NL, CUZD1, CXADR, CXCL8, CYLD, CYP3A5, DACH1, DAPK3, DCP1B, DCUN1D1, DDI2, DDIT3, DDR1, DEDD2, DEPDC1B, DHRS7, DIPK1B, DIS3L, DLD, DLX1, DNAAF5, DNAJB1, DNAJB4, DNPH1, DOCK4, DPM1, DPYSL5, DR1, DUSP22, DUT, DYNLT2, EBF3, EEF2K, EFNB2, ELF2, ELOVL6, EMC9, EME2, ENOSF1, ENY2, EP400, EPHA7, ERLIN1, ESS2, ESYT2, ETS1, EXOC2, EYA3, EYA4, FAM133A, FAM171A1, FAM89A, FAR1, FAR2, FAS, FASN, FASTKD2, FBRSL1, FBXW7, FDXR, FEM1C, FGFR2, FKBP7, FNIP1, FOXC1, FOXO6, FRMD4B, FXN, FZD5, FZD8, FZR1, GADD45A, GALNT11, GATAD2A, GDF15, GLB1L3, GLCE, GLMP, GMFB, GNAL, GNB1, GNB4, GNGT1, GOLT1B, GPANK1, GPATCH2, GPX3, GRB10, GRK3, GSPT1, GTSE1, GUCY1A1, GXYLT2, GYPC, H1-0, H3C6, H6PD, HADH, HBP1, HDX, HELZ, HEXIM1, HEY1, HJURP, HLA-DOA, HLA-DPA1, HLA-DQB1, HMGA2, HMOX1, HNRNPA3, HNRNPD, HNRNPDL, HNRNPLL, HNRNPU, HOXA2, HPS4, HS2ST1, HS3ST3B1, HSPA1A, HSPA2, HSPA4, HSPA6, HSPB1, HSPH1, HUS1B, ICE2, IER5, IFI44L, IFI6, IFIT1, IFIT2, IFIT3, IFITM2, IGF2BP3, IHO1, IL17RA, IL20RB, ING4, INPP5A, INPP5B, INTS4, IRF2BP2, IRS2, ISCU, ISG15, ITGB1BP1, ITPK1, ITPRIPL2, JADE1, KAT6B, KAZN, KBTBD2, KCNJ14, KCTD12, KCTD15, KDM2B, KDSR, KIF16B, KIF20A, KLF13, KLF9, KLHL24, KLHL29, KLHL5, KRAS, KRT10, KRTAP19-1, LAMA3, LAMP2, LARP1, LDLRAD3, LIN37, LMBRD2, LMNA, LOC389831, LONP2, LONRF1, LONRF2, LPCAT1, LRIF1, LRP11, LRPPRC, LRR1, LRRC23, LRRTM2, LTAP1, LZTFL1, MAML3, MAN2A1, MAN2A2, MAP1LC3B, MAP4, MAPKAP1, MARCKS, MBD5, MCAM, MCMBP, MDH1B, MDM2, MED17, METTL26, MIB2, MICAL3, MID1, MIER1, MIF4GD, MLH3, MLLT10, MMP2, MOB3B, MOSMO, MR1, MRPS16, MSL1, MTARC1, MTCL1, MTMR1, MXD1, MXRA8, MYC, MYL12B, MYL5, MYO9A, N4BP2L2, NABP1, NACC2, NAIF1, NAP1L2, NASP, NCAM1, NCOA1, NDE1, NDST1, NDUFAF1, NECTIN2, NEFM, NEK2, NEK4, NEK6, NEU1, NF1, NFATC1, NFATC2IP, NFIB, NKAPD1, NLN, NME9, NOCT, NR2F1, NRP1, NT5DC1, NUF2, NUP50, NUPR1, OAS3, OBSL1, OPTN, OSER1, OTUD5, P3H4, PACSIN3, PAFAH1B1, PAG1, PAK2, PALD1, PATL1, PBX1, PBX3, PCDH7, PCNX2, PDXK, PDZRN3, PEX13, PFDN6, PGAP1, PGM2L1, PGM3, PGRMC2, PHF20L1, PHIP, PIF1, PIH1D1, PIK3CB, PIN4, PIP4K2A, PLA2G4C, PLEKHB1, PLEKHM3, PLK4, PLTP, PNKP, PODXL, POLQ, POLR1F, POLR3G, POM121, PPEF1, PPM1L, PPP1R14C, PPP1R35, PPP4R2, PRDM16, PRIM2, PRKCH, PRKDC, PRKRIP1, PRR11, PRR14, PRSS23, PRTG, PSMA3, PSRC1, PTCH1, PTEN, PTGR3, PTP4A1, PTPRO, PTTG1, PTX3, PUDP, PURB, PWWP3B, QSER1, RAB28, RAB33A, RAB8B, RAD54B, RAI1, RALGAPB, RANBP6, RAP2C, RBBP6, RBM15, RBM25, RBM48, RDH10, REEP5, REV1, REX1BD, RGS2, RHEBL1, RHOC, RIGI, RIMKLB, RIOX2, RNF187, RNF38, RNF6, RNMT, RO60, RPS27L, RPS6KA2, RPUSD4, RRH, RRP1B, RSL1D1, RUFY3, RUNX1T1, RYBP, SAMD4A, SAMD9, SAP30L, SAR1A, SATB2, SCG5, SDE2, SDK1, SDK2, SEC61A1, SELENOK, SELENOM, SELENOO, SELENOP, SERBP1, SERPINH1, SERTAD1, SESN1, SFI1, SGMS2, SGSM2, SHB, SHROOM1, SIPA1L1, SIRT4, SLC2A3, SLC2A8, SLC30A1, SLC44A1, SLC6A15, SLC7A5, SLF2, SLIT2, SLU7, SMARCC2, SOX4, SOX6, SPEN, SPRN, SPTBN1, SRD5A3, SREK1IP1, SRGN, SRSF5, STK17B, STRBP, SV2A, SYNCRIP, SYNJ1, SYNRG, TAB2, TAC1, TAF13, TAF7L, TANK, TAOK2, TARBP1, TASOR, TBC1D12, TBC1D4, TBC1D9, TBC1D9B, TBCD, TBL1X, TCEAL7, TCFL5, TCP10L, TENT5C, TFAP2A, TFE3, THNSL1, TJAP1, TLE1, TM9SF4, TMED4, TMEM170B, TMEM223, TMEM250, TMEM35A, TMEM87B, TMPO, TMT1A, TNFAIP3, TNFRSF10B, TNIK, TNKS2, TNRC18, TOP2A, TOX4, TP53INP1, TRAF3, TRAK1, TRIM22, TRIM26, TRIM73, TRIO, TRRAP, TSC1, TTC14, TTC23, TTC39C, TTK, TTLL12, TUBB2A, TXNRD3, U2SURP, UBALD2, UBE2C, UBE2G1, UBE2K, UBE2QL1, UHMK1, ULBP2, UQCC5, USH1C, USP12, USP13, USP49, USPL1, UST, UVSSA, VAMP8, VKORC1L1, VPS13A, WBP2, WDR45, WEE1, WIPI2, WNK3, WNT5A, WSB1, XK, XPNPEP3, XPR1, YAF2, YPEL3, YPEL5, ZBTB14, ZBTB49, ZC3H13, ZCCHC14, ZCCHC2, ZDHHC3, ZFAND2A, ZFAND5, ZFYVE1, ZMYM6, ZNF226, ZNF24, ZNF248, ZNF280A, ZNF396, ZNF512, ZNF638, ZNF692, ZNF703, ZNF704, ZNF778, ZNF84, ZNF846, ZNRF1, ZSCAN12
Column: 41598_2017_8827_MOESM2_ESM.xlsx-1_5fold-Gene_Symbol
Caption: h after transfection and performed gene expression analysis on a microarray platform (Supplementary Dataset **1**)  Dataset 1

Genes (570): ABCA3, ABCC4, ABCD3, ABHD17C, ABHD18, ABTB3, ACSL3, ADAMTS17, ADCY1, ADCY3, ADD2, AFF4, AGAP3, AGPAT3, AGTR1, AHCTF1, AK2, ALDH1A2, ANAPC1, ANKRA2, ANKRD12, ANKRD16, ANKRD28, ANKRD46, APC, APOBEC3B, AQP3, ARF6, ARHGEF39, ARL14, ARL4D, ARL5B, ARMCX3, ARRDC3, ASAP2, ASCC2, ASPM, ASPNAT, ATE1, ATG10, ATG101, ATG2B, ATP6V1D, ATXN1, AUTS2, B3GALT6, BACE2, BAG3, BAX, BCOR, BEX2, BIRC5, BIRC6, BLZF1, BPHL, BRD8, BUD31, C3orf38, C6orf89, CA2, CAB39, CAB39L, CACNG6, CADM1, CALM3, CAMSAP1, CAPRIN1, CARD6, CARD8, CCDC186, CCDC88C, CCNB1, CCND1, CCNL2, CCNT2, CCR6, CD109, CDC14B, CDC25C, CDC50A, CDCA2, CDCA3, CDCA8, CDKN1A, CDKN3, CENPI, CENPL, CEP57L1, CGGBP1, CHD2, CHD7, CHDH, CHLSN, CLCN5, CLP1, CLU, CMTM4, CNDP2, CNOT3, COBL, COL13A1, COL1A1, COMMD5, CPEB4, CREBRF, CREM, CRIM1, CRIPT, CRYGS, CSTF3, CTBP1, CTNNAL1, CTTNBP2NL, CUZD1, CXADR, CXCL8, CYLD, CYP3A5, DAPK3, DCP1B, DDI2, DDIT3, DEDD2, DEPDC1B, DHRS7, DIPK1B, DIS3L, DLX1, DNAAF5, DNAJB1, DNAJB4, DNPH1, DOCK4, DPM1, DPYSL5, DR1, DUT, EBF3, EFNB2, ELF2, ELOVL6, EMC9, ENOSF1, ENY2, EP400, EPHA7, ERLIN1, ESS2, ESYT2, ETS1, EXOC2, EYA3, EYA4, FAM133A, FAM171A1, FAM89A, FAR1, FAR2, FAS, FASN, FBRSL1, FBXW7, FDXR, FEM1C, FGFR2, FKBP7, FNIP1, FOXC1, FOXO6, FRMD4B, FXN, FZD5, FZD8, FZR1, GADD45A, GALNT11, GATAD2A, GCOM1, GDF15, GFOD1, GLB1L3, GLCE, GLMP, GMFB, GNAL, GNB1, GNGT1, GOLT1B, GPATCH2, GPX3, GRB10, GSPT1, GTSE1, GXYLT2, GYPC, H1-0, H6PD, HADH, HBP1, HDX, HELZ, HEXIM1, HEY1, HJURP, HMGA2, HMOX1, HNRNPA3, HNRNPD, HNRNPDL, HNRNPLL, HNRNPU, HOXA2, HPS4, HS2ST1, HS3ST3B1, HSPA2, HSPA4, HSPA6, HSPB1, HSPH1, HUS1B, ICE2, IER5, IFI44L, IFI6, IFIT1, IFIT2, IFIT3, IGF2BP3, IHO1, IL17RA, IL20RB, ING4, INPP5A, INPP5B, IRF2BP2, IRS2, ISCU, ISG15, ITGB1BP1, ITPK1, ITPRIPL2, JADE1, KAT6B, KAZN, KBTBD2, KCNJ14, KCTD12, KCTD15, KDM2B, KDSR, KIF16B, KIF20A, KLF13, KLF9, KLHL24, KLHL29, KRAS, KRTAP19-1, LAMA3, LAMP2, LARP1, LARP7, LDLRAD3, LMBRD2, LMNA, LONP2, LONRF1, LONRF2, LPCAT1, LRIF1, LRP11, LRR1, LRRC23, LTAP1, LZTFL1, MAML3, MAN2A1, MAN2A2, MAP1LC3B, MAP4, MAPKAP1, MCMBP, MDH1B, MDM2, MED17, MGAT5, MIB2, MID1, MIER1, MIF4GD, MLH3, MLLT10, MMP2, MOB3B, MR1, MRFAP1L2, MRPS16, MTARC1, MTCL1, MTMR1, MXD1, MXRA8, MYC, MYL5, MYO9A, NABP1, NACC2, NAIF1, NAP1L2, NASP, NCAM1, NCOA1, NDUFAF1, NECTIN2, NEFM, NEK2, NEK6, NF1, NFATC1, NFATC2IP, NFIB, NLN, NME9, NOCT, NR2F1, NRP1, NT5DC1, NUF2, NUP50, NUPR1, OAS3, OBSL1, OPTN, OSER1, OTUD5, P3H4, PACSIN3, PAFAH1B1, PAG1, PAK2, PALD1, PATL1, PBX1, PBX3, PCNX2, PDXK, PDZRN3, PEX13, PGAP1, PGM2L1, PGM3, PGRMC2, PHF20L1, PIF1, PIH1D1, PIK3CB, PIN4, PIP4K2A, PLA2G4C, PLEKHB1, PLK4, PLTP, PNKP, PODXL, POLR1F, POLR3G, POM121, PPEF1, PPM1L, PPP1R14C, PPP1R35, PPP4R2, PRDM16, PRIM2, PRKCH, PRR14, PRSS23, PRTG, PSRC1, PTCH1, PTGR3, PTP4A1, PTTG1, PTX3, PUDP, PURB, PWWP3B, RAB28, RAB33A, RAB8B, RAD54B, RAI1, RALGAPB, RANBP6, RAP2C, RBBP6, RBM15, RBM48, RDH10, REEP5, REV1, REX1BD, RGS2, RHEBL1, RHOC, RIGI, RIOX2, RNF187, RNF217, RNF38, RNF6, RNMT, RO60, RPS27L, RPS6KA2, RPUSD4, RRH, RRP1B, RUFY3, RUNX1T1, RYBP, SAMD9, SAR1A, SATB2, SCG5, SDE2, SDK1, SDK2, SEC61A1, SELENOK, SELENOM, SELENOO, SELENOP, SERBP1, SERPINH1, SERTAD1, SESN1, SFI1, SGMS2, SGSM2, SHB, SHROOM1, SIRT4, SLC2A3, SLC2A8, SLC30A1, SLC44A1, SLC6A15, SLC7A5, SLIT2, SLU7, SMIM13, SOX4, SOX6, SPEN, SPTBN1, SRD5A3, SREK1IP1, SRGN, SRSF11, STK17B, SV2A, SYNCRIP, SYNJ1, TAB2, TAC1, TAF13, TAF7L, TANK, TAOK2, TARBP1, TASOR, TBC1D12, TBC1D4, TBC1D9, TBC1D9B, TBCD, TBL1X, TCEAL7, TCFL5, TCP10L, TENT5C, TFAP2A, TFE3, THNSL1, TJAP1, TLE1, TM9SF4, TMED4, TMEM170B, TMEM223, TMEM250, TMEM35A, TMEM87B, TMPO, TMT1A, TNFAIP3, TNFRSF10B, TNIK, TNKS2, TNRC18, TOP2A, TOR1AIP2, TP53INP1, TRAK1, TRIM22, TRIO, TRRAP, TSC1, TTC14, TTC23, TTC39C, TTK, TTLL12, TUBB2A, U2SURP, UBALD2, UBE2C, UBE2G1, UBE2K, UBE2QL1, UHMK1, ULBP2, UQCC5, USH1C, USP12, USP13, USP49, USPL1, UST, UVSSA, VAMP8, VKORC1L1, VPS13A, WBP2, WDR45, WEE1, WIPI2, WNK3, WNT5A, WSB1, XK, XPNPEP3, XPR1, YAF2, YPEL3, YPEL5, ZBTB14, ZBTB49, ZC3H12D, ZC3H13, ZCCHC14, ZCCHC2, ZFAND2A, ZFAND5, ZFYVE1, ZMYM6, ZNF226, ZNF230, ZNF248, ZNF280A, ZNF396, ZNF512, ZNF638, ZNF692, ZNF703, ZNF704, ZNF846, ZNRF1
Column: 41598_2017_8827_MOESM2_ESM.xlsx-1_5fold-Ensembl
Caption: h after transfection and performed gene expression analysis on a microarray platform (Supplementary Dataset **1**)  Dataset 1

Genes (177): ANKRD12, APC, AQP3, ARL14, ARL4D, ARL5B, ASAP2, ASPM, ASPNAT, ATG2B, ATL2, ATP8B3, BAG3, BLZF1, BRD7, CACNG6, CARD8, CCDC186, CCR6, CD109, CDCA2, CDKN1A, CEP57L1, CHD2, CHD7, CHMP1B, CLU, CREBRF, CREM, CSTF3, CUZD1, CXCL8, CYP3A5, DACH1, DDR1, DNAJB1, DYNLT2, EEF2K, EME2, ESS2, FAS, FASTKD2, FBXW7, FNIP1, FOXO6, FZD8, FZR1, GADD45A, GDF15, GNGT1, GSPT1, H3C6, H6PD, HBP1, HDX, HEXIM1, HMOX1, HNRNPDL, HNRNPU, HOXA2, HSPA1A, HSPA2, HSPA6, HSPB1, HUS1B, IFI44L, IFI6, IFIT1, IFIT2, IFIT3, IFITM2, IL20RB, ISG15, ITGB1BP1, ITPK1, KAZN, KBTBD2, KCTD12, KCTD15, KDSR, KIF16B, KLHL24, KLHL29, KRTAP19-1, LMNA, LOC389831, LRRTM2, MAML3, MARCKS, MDM2, MLH3, MOSMO, MR1, MTMR1, MXD1, N4BP2L2, NAIF1, NEK2, NEK4, NF1, NKAPD1, NR2F1, NUPR1, OAS3, OSER1, PAG1, PCNX2, PIF1, PLA2G4C, PLK4, POM121, PPP1R35, PRR14, PRTG, PTCH1, PTGR3, QSER1, RBM15, RBM25, RBM48, REV1, RHEBL1, RIGI, RNF38, RNF6, RPS27L, RSL1D1, RUNX1T1, SAMD9, SCG5, SDK2, SELENOP, SERPINH1, SERTAD1, SGMS2, SHB, SIRT4, SLC2A3, SLC2A8, SLF2, SLIT2, SRSF5, SYNJ1, TAC1, TAF7L, TAOK2, TASOR, TBC1D12, TBC1D4, TBL1X, TCEAL7, TCP10L, TMEM170B, TMEM250, TMT1A, TNFRSF10B, TNKS2, TP53INP1, TRAF3, TRIM22, TRIM73, TTC23, UQCC5, WNT5A, YPEL3, ZBTB49, ZDHHC3, ZFAND2A, ZFYVE1, ZMYM6, ZNF24, ZNF280A, ZNF704, ZNF778, ZNF84, ZNF846, ZSCAN12
Column: 41598_2017_8827_MOESM2_ESM.xlsx-2_fold-Gene_Symbol
Caption: h after transfection and performed gene expression analysis on a microarray platform (Supplementary Dataset **1**)  Dataset 1

Genes (148): ANKRD12, ANKRD46, APC, AQP3, ARL14, ARL4D, ARL5B, ASAP2, ASPM, ASPNAT, ATG2B, BAG3, BLZF1, CACNG6, CARD8, CCDC186, CCR6, CD109, CDCA2, CDKN1A, CEP57L1, CHD2, CHD7, CLU, CREBRF, CREM, CSTF3, CUZD1, CXCL8, CYP3A5, DNAJB1, ESS2, FAS, FBXW7, FNIP1, FOXO6, FZD8, FZR1, GADD45A, GDF15, GNGT1, GSPT1, H6PD, HBP1, HDX, HEXIM1, HMOX1, HNRNPDL, HNRNPU, HOXA2, HSPA2, HSPA6, HSPB1, HUS1B, IFI44L, IFI6, IFIT1, IFIT2, IFIT3, IL20RB, ISG15, ITGB1BP1, ITPK1, KAZN, KBTBD2, KCTD12, KCTD15, KDSR, KIF16B, KLHL24, KLHL29, KRTAP19-1, LARP7, LMNA, MAML3, MDM2, MLH3, MTMR1, MXD1, NAIF1, NEK2, NF1, NR2F1, NUPR1, OAS3, OSER1, PAG1, PCNX2, PIF1, PLA2G4C, PLK4, POM121, PPP1R35, PRR14, PRTG, PTCH1, PTGR3, RBM15, RBM48, REV1, RHEBL1, RIGI, RNF38, RNF6, RPS27L, RUNX1T1, SAMD9, SCG5, SDK2, SELENOP, SERPINH1, SERTAD1, SGMS2, SHB, SIRT4, SLC2A3, SLC2A8, SLIT2, SRSF11, SYNJ1, TAC1, TAF7L, TAOK2, TASOR, TBC1D12, TBC1D4, TBL1X, TCEAL7, TCP10L, TMEM170B, TMEM250, TMT1A, TNFRSF10B, TNKS2, TP53INP1, TRIM22, TTC23, UQCC5, WNT5A, YPEL3, ZBTB49, ZC3H12D, ZFAND2A, ZFYVE1, ZMYM6, ZNF280A, ZNF704, ZNF846
Column: 41598_2017_8827_MOESM2_ESM.xlsx-2_fold-Ensembl
Caption: h after transfection and performed gene expression analysis on a microarray platform (Supplementary Dataset **1**)  Dataset 1

Genes (30): CCNB1, CCND1, CDC25C, CDCA2, CDCA3, CDCA8, CDK1, CDKN1A, CDKN3, DNAJB1, DNAJB4, HSPA1A, HSPA2, HSPA4, HSPA6, HSPB1, HSPH1, IFI44L, IFI6, IFIT1, IFIT2, IFIT3, IFITM2, IRF7, ISG15, MYC, OAS3, RIGI, TP53INP1, TRIM22
Column: 41598_2017_Article_8827.nxml--Symbol
Caption: h after transfection and performed gene expression analysis on a microarray platform (Supplementary Dataset **1**)  List of upregulated and downregulated genes in 293T-DMEΔ cellsCDKN1ATP53INP1CDCA2CDCA3CDC25CCDCA8CDK1CDKN3CCNB1MYCCCND1IFI44LIFIT1IFIT3IFIT2TRIM22IFI6IRF7ISG15DDX58OAS3IFITM2HSPA6HSPA1ADNAJB1HSPA2HSPB1DNAJB4HSPH1HSPA4

Paper: PMC5567224
